Source: Rummagene, which extracts columns of genes from supplementary tables. Genes are given as human symbols even where the study used another organism, and not in the table's order.

Genes (5): FOS, BATF, JUN, MAF, TFF2
Column: 41598_2022_Article_25881.nxml--Group
Caption: SP1 binding site72, and more general sites for SP as well as Krüppel-like factors (KLF)7**3**  Transcription factor binding sites associated with up- and downregulated genesKLFSPCTCF, CTCFLZNFJUNMAFFOSBATF

Paper: PMC9747801
